Paper: PMC6137171 (part 2 of 2)
Source: Rummagene, which extracts columns of genes from supplementary tables. Genes are given as human symbols even where the study used another organism, and not in the table's order.

Column: 41598_2018_32146_MOESM2_ESM.xlsx-TableS6-Unnamed_1
Caption: Supplementary Table
Genes (678): ELK3 GATA5 IRF9 ASCL2 NR1D1 SP6 IRF1 UBTF NFX1 HOXB7 CDC5L NFATC4 NFIX USF2 ELK4 TFCP2 ZNF687 ZNF420 ZNF746 IRF2 ZNF205 TBX3 RORC ZNF24 ZNF169 EGR3 ZBTB39 IRF8 YY1 RXRG JUN BNC2 FIZ1 MITF NKX6-1 ZNF211 ZNF606 EGR1 ZNF202 IKZF1 MXD4 CREB3 NFKB2 ALX1 NR2F1 PKNOX2 STAT3 HEY2 FOXD3 ZBTB11 PLAGL1 ZNF784 BBX ASCL1 SP8 PLAG1 MAFG ZIC3 HIF1A ZFP64 NKX2-8 MSC MLX MSX1 CEBPZ PITX1 ESRRG PLAGL2 MIER1 HES4 LHX2 ZNF593 ETV4 ARNT GRHL2 NEUROD1 HOXA4 ELF5 MXI1 MEF2B E4F1 GRHL1 FOXI1 SOX6 MYOD1 IKZF3 NR1H4 E2F5 STAT2 EHF NEUROG3 HOXB3 FOXA1 ZBTB17 FOXC2 DMTF1 ZBTB16 PDX1 ZBTB44 ZNF175 TBX21 SOHLH1 ZNF76 ALX3 TSC22D4 NR6A1 GATA1 SATB2 LYL1 TAL1 ZNF692 ETV3 TLX1 ZSCAN29 GABPA SREBF1 SOX8 ONECUT2 TGIF2 ZNF614 ZNF575 EMX2 SNAI3 HEY1 ATF7 EPAS1 GRHL3 ZNF41 PAX6 BCL6 ZNF484 JUNB PBX1 PROX1 DLX3 KCMF1 FOXO4 KLF12 ZZZ3 ZNF618 PHOX2B HIVEP2 TRERF1 ZNF565 DLX2 DLX1 ZSCAN12 ZNF446 ZNF703 ZNF140 NR5A2 PHOX2A OVOL2 TSC22D3 KLF7 HOXC4 ATF4 BMAL1 SOX10 HOXD4 ELF1 NPAS2 LBX1 SP7 SP2 MGA SMAD9 MYNN CREBZF ZBTB9 SOX1 RELB USF1 TFDP1 MAX HNF4G ZNF335 TCF7 HOXB2 DBX2 HSF1 RERE ZNF566 ZFP62 ZBTB20 MYOG ZNF45 ZSCAN16 MAFB DMRT3 TFAM PATZ1 IRF5 FOXO3 NR1I3 ZKSCAN4 MZF1 ZNF668 TCF21 FOXP3 FOXN2 PITX2 E2F3 ZBTB32 MNT BARX2 ETV1 ZNF180 TSHZ2 TFEB ZNF629 HESX1 BATF HHEX ZNF354A ATF1 SIX3 HOXA7 ATOH7 NFATC3 MYF6 ETS2 NR4A3 ZNF644 MYCN BARHL2 IRX1 SKIL TEAD3 ZFHX2 RUNX3 ZSCAN20 MEF2C E2F2 GMEB2 VAX1 SOX2 TCF4 MYC CBFB TFAP2C ZNF182 CEBPG TBX2 RFX2 NR4A2 ZNF384 PPARG LEF1 HIVEP1 SMAD1 MTF1 ZNF518A KLF10 STAT5B ZBTB24 TBX20 NKX2-3 MAFF ZNF507 GLIS2 ZNF189 ZBTB43 ZNF667 PITX3 TEAD4 GATA6 LBX2 OLIG1 ZNF576 FOXH1 ZBTB48 ZNF502 GLI1 ZFP36L1 NFE2L1 ELF4 SMAD5 ZNF366 ZNF7 FOXP4 ZNF32 ZNF462 ID2 MEIS3 GATA4 PROX2 YBX1 RARG PBX4 IRX6 SOX4 ZNF570 AEBP2 ZNF771 NPAS1 OSR1 MEIS1 PRRX1 STAT5A POU6F1 HOXA11 NEUROD6 ZNF79 ZBTB49 ZNF317 HIC2 ZNF18 DR1 EOMES ZNF652 ZNF345 MEIS2 ZBTB35 HAND1 RFX7 PRDM2 ESR2 VEZF1 SP1 RBPJ NFIB RXRB ZNF74 ZNF496 MIXL1 FOXA3 HIF3A NFIC ZSCAN2 E2F7 ZNF521 ZNF398 HOXB4 KLF5 CREB3L2 HBP1 HES1 HOXC9 CREB3L1 ZNF296 ZBTB33 ZNF174 ZNF181 ZBTB5 ZBTB25 ZNF653 CREB3L4 SREBF2 KLF1 NR5A1 ZNF383 THAP1 ZNF713 ZBTB38 ELK1 TCF3 MAFK ZNF689 TFEC SOX5 NOBOX FOXE1 ZNF3 IRF7 HOXC6 SMAD2 SMAD3 CREB1 RELA NKX2-5 ZNF408 KLF4 OSR2 ZBTB37 GMEB1 ZNF454 ZNF142 ZNF184 FOS RARA PRDM5 PRDM4 SP4 ZNF683 ZNF197 IRX3 ERF OVOL1 VDR ZFP1 NR1I2 NR2F2 FOXB1 MECOM NEUROD2 HES2 MLXIP ZIC2 NFYB ZNF133 ERG HOXC8 EBF1 SOX18 NEUROG2 ZNF451 KLF3 ASCL3 SNAPC4 ZNF582 ZNF613 ATF2 CUX2 IRF4 ZNF639 ZNF621 HINFP DPF1 FOXJ2 ETS1 GZF1 TBX15 NKX3-2 ZNF219 ZNF516 SNAI2 FLI1 SMAD4 NFE2 CREB3L3 NFIL3 ZHX2 ZBTB2 STAT1 MEOX1 EZH2 MAF REL ZNF200 BCL6B E2F6 ZNF444 HOXC5 ISL2 ZNF385A CTCF NR1H3 SPDEF SOX13 KLF15 ZNF555 DMRT2 ZNF605 RCOR3 ZNF274 ZNF35 ETV6 PKNOX1 SALL1 ATOH1 BHLHE40 SATB1 TCF12 NR2C1 POU3F4 ZBTB7C TFCP2L1 ZNF554 DPF2 IKZF4 HOXA3 ZBTB12 SIX5 ZBTB7A AHR DLX5 ZIC1 ZNF567 HSF4 ZNF423 EGR4 RORB ZHX3 GLI3 E2F4 ZNF404 TCF7L2 NFIA ZSCAN21 PRDM1 ZNF691 BATF2 ZNF277 MYBL2 TRPS1 HOXD1 ZNF697 HES7 GATA3 DMRTA1 SP9 ESRRA KLF9 RUNX1 HOXD11 TBX5 ZHX1 ATF5 EMX1 HIVEP3 IRF6 NEUROD4 HMBOX1 ZNF628 MEF2A SOX17 DBP HEYL ELF3 ZNF436 CEBPE FOXM1 NHLH1 HOXD3 IRX5 ZNF583 ZNF467 IKZF2 MXD3 ZBTB34 MYB ZBTB7B HLX ZNF527 XBP1 CREBL2 NKX2-2 ZNF394 HLF ZNF664 RCOR2 ZFP2 HNF1A FOXP1 NR3C1 MEF2D MAEL TSHZ3 ZNF268 SP3 RLF NFYA NR1D2 TSC22D1 NR2E1 ZFP3 ZNF514 TFE3 BACH1 HOXC11 NFATC1 SRF ZNF34 ZNFX1 ZNF235 MEOX2 ZNF165 ID1 PPARA TEAD2 ZNF513 ZNF622 WT1 MIER3 OTX1 NR4A1 ZNF395 ZNF569 GFI1 HIC1 FOSB TFAP4 RBAK MYF5 TSC22D2 ZNF341 WIZ NFKB1 ZNF276 MLXIPL ZNF304 ZKSCAN1 ID3 ZNF624 ZNF146 SNAI1 ADNP ZNF354C HOXA5 RUNX2 TCF15 MXD1 ZNF536 STAT6 ZKSCAN2 FOXL2 ZBTB6 SALL4 FOXJ3 ZNF148 ZNF263 ZNF212 SPIC HOXD10 ZFAT NFATC2 HSF2 REST EZH1 ATF3 DRAP1 ZEB1 E2F1 TP53 ZEB2 TBR1 IRF3 ZBTB41 HOXA2 ZFHX4 MESP2 ZBTB46 PRDM10 HNF4A FOXJ1 OTX2 CAMTA1 SIX2 JDP2 MYT1 ATF6B NR1H2 ZNF23 FOXS1 ZNF438 IKZF5 RFX5 NFE2L3 TGIF1 ZBTB8A ZNF677 NFE2L2 PAX3 NFYC FOSL2 SOX15 PBX3 CREM ZNF684 LHX6 MSX2 ZNF483 ZNF410 TBX6 HOXA1 RFX3 TEAD1 ZNF385B SPI1 ZNF526 THRA ZFPM1 NFAT5 PPARD POU2F1 BACH2 HOXB9

Column: 41598_2018_32146_MOESM2_ESM.xlsx-TableS7-Unnamed_1
Caption: Supplementary Table
Genes (605): CDK8 NCOA1 SIN3A MCRS1 HEATR1 VPS72 PHB1 DNAJC2 TOPORS MED6 DNM2 ING3 NONO TAF9B HDGF CBFA2T2 HOPX RSF1 TXK COPS5 EWSR1 TFIP11 CUX1 NSD1 PDCD4 TCERG1 GTF3C1 GON4L NCOA2 RPL6 MAP2K6 PARP1 BRD2 L3MBTL3 RUVBL1 PSMC5 PIAS3 EYA2 ZC3H12A PML SUPT6H CALCOCO1 PCGF2 ILF2 BRD8 LIN54 AKAP8 CXXC5 XRCC6 UXT PRMT6 KDM1A IKBKB CDKN1B TWIST2 CSNK2A1 TULP3 BCL9 POLR1H SAFB2 YAF2 SMARCC2 PAX8 RPS3 XAB2 HDAC8 TFPT RNF4 NUP133 PRR13 DENND4A ZNF592 HDAC1 LPXN KAT6A ING4 BRD4 HMGA1 EYA1 JMJD6 MPHOSPH8 CCNE1 MMS19 KHDRBS3 HDAC11 HNF1B TSG101 CEP290 SETD2 TAF1B ATRX APEX1 COMMD1 RBPMS CTR9 SNF8 CASZ1 NAT14 ARRB1 PPARGC1A LBH ATN1 EEF1A1 EYA3 IRAK1 TAF6L INO80E HABP4 YEATS4 TAF3 POLR1A ZNF772 HIPK2 RPRD1B PIR ZNF829 GABPB2 TDP2 CSDC2 AKT1 THOC1 C1QBP VPS25 ZNF331 CNOT2 KAT8 ELP2 MED23 NAB2 TXN GTF2H1 HDAC5 RARB CBFA2T3 DPY30 MAPK1 ERCC6 HCFC2 ZNF511 CHCHD2 TAL2 CBY1 BCOR PRMT5 HOXA9 PAX2 ATXN1 ETV5 KDM5C FUS MRTFA BRMS1 MBD2 SSBP2 RNF14 TWIST1 SMARCA4 CCNK POU2AF1 MAPK3 MAPK13 PAX5 AXIN1 USP21 ABL1 HMGB1 BANP SUMO1 HMGB2 TRRAP WWP2 ATF7IP SETD7 MTA2 HIP1 CHUK SMAD6 ANP32A HES6 PPP1R13L KAT6B SRSF2 ZBTB1 DDX5 TTF2 SRRT ASF1A PHF21A UBE3A CBX5 BAZ2B ASCL4 ING5 POLR2B PIAS1 TRIM24 CDK9 URI1 ZMYM2 MAPK14 MTDH ACTL6A SAP130 ANKRA2 PSPC1 BAZ1B SMURF2 NEK6 CCDC59 DDX20 MED15 ILF3 NCOR1 RBL1 JARID2 ZBTB22 TLE1 BTAF1 PPP2R1A FBXW11 SUFU VHL BIRC5 PER1 GTF2IRD1 UIMC1 NFKBIE HELLS PSMD9 SLIRP PRPF6 ZNF688 SIRT6 POLR2J JUP EEF1D LITAF FHL2 HNRNPAB MSC SIRT2 RPS6KA5 CHD4 MED24 ESF1 CTNNB1 EED MAP3K7 ZNF281 ERCC2 PHF8 GLRX2 ZNF248 AKAP8L DVL2 TDG PHF5A SUZ12 WAC PIAS2 POLR1C PPM1A IKBKG PARP14 CRTC1 NRF1 THRSP CDKN2A ZNF319 RING1 VEZF1 MAD2L2 TAF5L GMNN TLE4 RB1 CRCP SMARCE1 BRCA2 DHX36 CIITA ZMYND11 PAXIP1 CDK5 ADNP2 FHL5 TAF1D ING2 RBFOX2 CDK2 POLR3C KDM2A CCNH GATAD2B MED25 SIRT1 MED27 MYOCD HSBP1 GTF2F1 PNRC2 TERF2IP SAP30BP HIPK1 NPM1 SETD1A POLR2E MYBBP1A PRKAA1 MLF1 EAF1 NFKBIA TRIP13 UBE2I PRMT1 KHDRBS1 NDUFA13 ZBTB38 LDB2 ITGB3BP ZNF326 POLR1D BRMS1L GTF2B PURB USP16 NSD3 ALKBH4 RUVBL2 DDX21 AR INO80B YWHAB L3MBTL2 DYRK1B ZNF451 CREBBP TTF1 PUF60 HNRNPUL1 BRD7 CHD2 RNF111 SKIC8 MED19 CRTC3 GLI3 YBX2 BMI1 DNMT1 ARID2 ERCC3 PELP1 EDF1 RBBP4 GMCL1 PTPN14 CBX3 WDR5 IRAK1BP1 CHD3 ATAD2 HDAC9 SAP30L RB1CC1 MED31 NR0B1 NFKBID DEDD CDCA7L NOC2L CLOCK HIF1AN PHIP GPS2 DAXX TSPYL2 SETDB1 ZNF404 HOXA10 ATXN1L RFX1 CGGBP1 KCTD1 MED7 WTIP PRMT7 NIF3L1 TP73 MBD1 WWP1 TMF1 THAP11 ZNF774 SQSTM1 SMARCD1 CALR HDAC7 MED1 POU5F1 CNOT6 SMARCD2 CITED2 TONSL NDN SSBP3 TADA3 VGLL4 CPNE1 RBM39 RUNX1T1 TGFB1 SNIP1 PICALM POLR2G HP1BP3 AATF KLF6 TCEANC SF1 NFKBIB CNOT1 HCFC1 SIRT7 SERTAD1 HIPK3 HNRNPK EAF2 PEX14 GTF3C5 XRCC5 MECP2 NRIP2 BTRC ZBTB42 CAND1 NCOA5 LPIN3 TOB2 HMG20A CBX1 CIRSR LDB1 MAGED1 NLK SPEN TARDBP LRPPRC KHDRBS2 ZNF581 DDIT3 CTBP2 BHLHE41 BRCA1 NFKB2 TLE5 SNW1 MED17 RNPS1 CNOT3 SFPQ SMARCAD1 PIAS4 CSNK2A2 TXLNG VGLL1 PNN CHD8 CSRP3 SAFB ZNF23 CBX4 PPP1R8 MTA1 DAPK3 SCAND1 CDC73 THRAP3 GTF2I CITED1 CTNND1 MDM2 BAHD1 PPIE TRIP6 SIAH2 RBL2 HEXIM2 EGFR DYNLL1 GTF3C3 CCND1 NCOA3 ZNF419 TRIP4 PCBD1 HR PHB2 MDFI RFXANK NRIP1 GTF3C4 JMY NR0B2 CNOT7 TRIM27 NKAP ELOA ZMYND8 RCOR1 CCNC PPP5C RALY HDAC6 TRIM11 E4F1 ZNF792 MRTFB HDAC2 MTA3 UTP15 VGLL2 THAP5 PTOV1 DDX1 CRY1 GTF2A1 RBBP7 PHF19 KEAP1 CBX8 IWS1 SS18 ARID5A CHD7 SFMBT1 BTK ZXDB BRD3 PNRC1 TRAF6 TRIM33 SUV39H2 CHEK2 PLAGL1 RRP8 NME2 PPP2CA BCAS3 SERTAD3 SMYD2 ENO1 CXXC1 NR3C2 PLCB1 ANKRD1 TP53BP1 FABP4 MAP2K1 WWTR1 PFDN5 SUV39H1 SMYD1 POLR2L MYCBP PRKN PRKAA2 NACC1 CCDC85B MUC1 NOTCH2 SRC TRIB3 MEN1 PRMT2 MORF4L2 KAT5 NCOA7 PTMA CDK7 PHF1 TBL1X SNAPC5 AFF1 SFMBT2 POLR2C ZGPAT DNAJC17 ZMYM5 SMARCA2 PPP1R1B KAT7 ZNF503 NOL11 LIMD1 CRTC2 ZFPL1 ASH2L NCOA6 TCEA2 ARID4B PTP4A3 TAF9 DDX17 INO80

Column: 41598_2018_32146_MOESM2_ESM.xlsx-TableS8-Unnamed_1
Caption: Supplementary Table
Genes (665): YEATS4 NACC1 HDAC1 TMF1 SIM2 CBFA2T3 TRIB3 GTF2A1 LIN9 YBX2 SAP30L SMARCD3 CIRSR CAVIN1 NOC2L GTF3C1 MYCBP RUVBL1 MRTFB HNRNPAB ACTL6A SUPT20H LIN28B ZNF248 TERF2IP SNW1 CSNK2A1 GCFC2 CLOCK PPIE GTF2I JMY CIART AJUBA MYBBP1A TXK SETDB1 BRMS1 GLI3 NOTCH2 CITED1 SIRT7 TRIM28 MAP3K7 ZGPAT TP53BP1 BUD23 ABL1 CALR BAZ1B PIR DNMT3A NKAP NFKBID BRD8 PML BAHD1 PDCD4 PARP14 MRTFA NEK6 MMS19 XRCC5 TRIM27 ZNF503 DNMT1 HDAC4 ARID1B NCOA5 LPXN FHIT POU6F2 MED24 TCEAL4 ATF7IP SMARCAD1 NR0B2 HMGB1 EAF1 TDG SRCAP PIAS1 ASCC3 TXN BRD3 SMARCA2 LRPPRC PPARGC1A KMT2E CREBRF PPM1A SMARCD2 RALY PIAS3 CBY1 TRIP6 DDX20 ANKRA2 JMJD6 ZNF774 POLR2J BTAF1 DAXX KCTD1 MAP2K6 MED1 CSDC2 BAZ2B HDAC5 CDKN1B TGFB1 ZMYM5 ZNF23 CPNE1 THRAP3 TULP3 PSMC5 CITED2 PPP1R1B DVL2 BMI1 KDM5B ZMYND8 SIRT1 RCOR1 WWP2 DNAJC2 KAT6A AR DDX21 AATF GON4L CHD3 BRCA1 NCOA6 ZNF326 PARP1 SIN3A BRD7 ELP2 CTR9 RRP8 MAGED1 AFF1 RING1 CDCA7L PHIP MAPK3 RIOX1 NAT14 RFX6 GMNN TLE4 THAP11 PELP1 ZNF829 ARRB1 MTDH TARDBP ASCL4 KDM2A KAT2A TFIP11 PAX2 POLR3C CEP290 PRKN SETD2 RBPMS CHUK DDX5 MCRS1 WWP1 CDKN2A PRMT5 HDAC2 KDM1A KAT8 ING5 LIMD1 TXLNG POLR2L HIPK3 MAP2K1 CHD2 TADA3 VGLL1 PHF8 PIAS4 URI1 EP300 PNRC1 PHB1 PTMA NME2 IRAK1 EDF1 KEAP1 PRMT6 INO80B DHX36 PPP5C PSMD9 RNF111 NPM1 ELP1 PHF1 MLF1 MDM2 CSRP3 KMT2D COPS5 RPRD1B TCERG1 CNOT11 CBX4 CIPC SUV39H2 HDAC8 TRRAP CDK5 RNF4 ALKBH4 PPP2R1A POLR2C E4F1 GABPB2 SAFB2 GTF2B SMAD6 SIN3B BANP HR ZMYND11 NSD1 ZNF792 BAZ1A HNRNPDL VPS72 HOPX PHF19 DDIT3 TCEA2 FABP4 TWIST2 CBFA2T2 BCAS3 NR0B1 ING4 VHL WWTR1 SIRT2 POLR1D LOXL2 BRCA2 RPS6KA5 TNIP2 EEF1A1 CBL DNAJC17 MTA1 TAF9B KHDRBS2 DYRK1B TSPYL2 MYPOP APEX1 LITAF PRMT7 PTP4A3 SERTAD1 LDB1 THOC1 GTF3C5 IRAK1BP1 CNOT6L SUV39H1 PUF60 CREBBP SMYD2 ELOB ARID4B CDK8 GTF2H1 EYA3 KMT2B SKIC8 CUX1 CCND1 MSGN1 ZBTB22 HELLS UBE3A CCNK ZC3H12A NONO CHD8 DNM2 ELOC PLCB1 SUMO1 GMCL1 ARID2 CTBP1 CTBP2 ZSCAN4 NCOA1 RBBP4 TRAF6 RYBP HNRNPK NRIP2 PIAS2 CDK7 BRMS1L POLR2B OLIG3 PHF5A TRIP4 MED31 PRMT1 SSBP2 CGGBP1 TAF3 MECP2 HOXA10 CRTC1 SMARCC2 ERCC3 KMT2C MORF4L2 CHD4 HIPK1 SPEN MTA3 MBD3 BRD2 SGF29 MEN1 L3MBTL2 POU5F1 IWS1 AKAP8 SFPQ TAF5L HMGA1 RB1 ZNF331 GPS2 SAP30BP CDC73 PRKAA1 CRCP HOXA9 TONSL PTOV1 SCAND1 TAF1 DPY30 HDAC9 HSBP1 EHMT1 DYNLL1 SMURF2 EYA2 IKBKB XRCC6 NSMCE3 VGLL2 RUVBL2 EED MAPK14 HDAC6 PAX8 SFMBT1 HIPK2 PPP2CA KAT7 CHEK2 RIPPLY1 ZNF783 PER1 PRPF6 KHSRP TBL1X FHL5 CRY1 NCOR1 SMARCA4 PLAGL1 HCFC1 ZNF404 HDAC7 HIP1 ENO1 CNOT3 ZBTB1 EGFR MDFI ZNF451 TCEANC CNOT6 RBFOX2 PRR13 INO80E ILF3 SMARCD1 HABP4 BRD4 PRKAA2 ZNF638 POLR1C MUC1 MPHOSPH8 CASZ1 PEX14 WDR5 SRC ZNF281 DEDD MED6 KDM5C POU2AF1 ERCC2 ADNP2 ANKRD1 RFXANK POLR2G PHB2 FUS FERD3L TAF6L DCAF1 CNOT2 NCOA3 PNRC2 CDK2 CAND1 PAXIP1 RPS3 CNOT7 ZNF419 VEZF1 ESF1 DLX4 NCOR2 CBX5 NFKB2 NRIP1 ARID5A CCAR2 TOPORS CTNNB1 HCFC2 NFKBIE PURB MAD2L2 SS18 SAP130 TLE5 ZNF512B NDN RSF1 MED23 WAC COMMD1 GTF2F1 THRSP SAFB LBH EEF1D GTF3C4 USP16 RPL6 UTP15 SRRT SETD1A PRMT2 TAF1D PSPC1 PAGR1 YWHAB ERCC6 NOL11 BTK KAT2B ZFPL1 ELF2 L3MBTL3 NCOA2 SUPT6H BTRC TSG101 ZNF592 PICALM ZBTB42 SQSTM1 NFKBIB SIAH2 RFX1 IER5 ELOA MED17 SMARCE1 TRIM24 MBD2 CRY2 PCBD1 MAPK1 MED27 ZNF688 TLE1 ANKRD2 CBX8 BIRC5 SNAPC5 HOXB5 TFPT UBE2I PHF21A DAPK3 WTIP MED15 TTF1 GTF3C3 HNRNPUL1 CCNH SF1 HEXIM2 PPP1R13L ATN1 EWSR1 CSNK2A2 BCL9 GATAD2B SUFU UIMC1 POLR2E TAF1B SUZ12 INO80 ZBTB38 ATRX SSX5 POLR1A ING2 BHLHE41 MBD1 NUP133 SFMBT2 TWIST1 ERBB2 IKBKG CCDC85B SSBP3 NRF1 KLF6 VPS25 CBX1 IRF2BP1 VGLL4 SMYD1 SMARCC1 KMT2A TTF2 MTA2 EAF2 JARID2 TRIM33 CHCHD2 TP73 RNF14 YAF2 PAX5 MYOCD SIRT6 FHL2 HDGF ZNF581 ZNF550 DNMT3B DDX1 NCOA7 HIF1AN CTNND1 CCNC ITGB3BP KHDRBS1 FBXW11 MED19 ZNF16 SNIP1 RUNX1T1 ZMYM2 NFKBIA CCNE1 EYA1 NIF3L1 TRIM11 PNN ASH2L CXXC5 ARID1A TBX22 UXT RNPS1 HEATR1 NLK ATXN1L SETD7 AKAP8L RBL1 TAF9 HMGB2 GTF2IRD1 PPP1R8 TAL2 CHD5 SKOR1 YAP1 UTP4 ANP32A HMG20A SERTAD3 NDUFA13 GLRX2 RB1CC1 STRA8 MAPK13 C1QBP TDP2 BHLHA15 LIN54 NOTCH1 PCGF2 ZNF473 RBL2 KHDRBS3 XAB2 TOB2 PFDN5 RBM39 KAT5 HP1BP3 ILF2 DDX17 ZNF772 ZNF648 CXXC1 CHD7 RARB TRIP13 ZBTB47 CRTC2 ASXL1 CBX3 BCOR NSD3 ATXN1 MED25 THAP5 JUP AXIN1 AKT1 SMAD7

Column: 41598_2018_32146_MOESM2_ESM.xlsx-TableS8-Unnamed_3
Caption: Supplementary Table
Genes (408): ETS2 TEAD3 ZSCAN21 DBP ATF4 FOXA1 ZHX3 PRRX1 ID3 CREBL2 SP4 PBX3 ATF7 GATA5 RFX2 FOXJ1 NFKB1 ZNF746 SOX18 HOXB7 MGA JDP2 USF1 NR2F1 GRHL2 RARA MYBL2 ZNF219 SP6 ETV3 TCF7 AHR PLAGL2 ZNF394 ZNF644 ELF3 DLX5 NR1H3 REL ZBTB43 CREB3L2 FOXH1 TP53 ZNF420 UBTF CREB3L1 HIVEP1 MYB ZNF165 ZBTB16 RERE RORC HOXC6 TCF3 ZIC3 ZNF263 MEOX2 ZKSCAN4 TBR1 NR4A1 MLX SOX5 IKZF4 ESRRA STAT3 RUNX3 HOXC9 HES1 MSX2 ZFP1 HOXA11 TGIF1 SALL4 STAT6 USF2 NFAT5 CBFB ETV4 ZNF408 ZFHX2 GATA4 ZNF79 ERG IRX6 RCOR2 MAX SOX10 ZNF593 ZNF202 HIVEP2 HSF2 NFE2L2 RFX3 SIX3 HOXA7 VDR FOXC2 BCL6 ZNF652 ZNF483 NR1I2 NHLH1 ALX1 BACH1 SOX13 PDX1 ZNF518A SIX5 KLF10 HHEX SMAD3 MYF6 CDC5L DMTF1 ZNF317 NR3C1 OTX1 TFAP2C SMAD4 FOXO3 KLF12 POU2F1 NFATC4 ZNF423 RBPJ PITX2 NR1H2 HOXA1 EZH2 ZHX2 GFI1 ZBTB17 FOXL2 HESX1 MEF2D STAT5A ZBTB5 ZBTB9 GMEB1 BMAL1 IRF3 ZNF366 PBX1 HNF4A RARG NFIX ZBTB6 HIC1 NFIL3 ZNF398 IKZF5 ZNF276 MYOD1 NR2E1 PKNOX2 ZFPM1 TEAD4 CEBPZ MECOM SATB2 CREB3L3 TFCP2 NR5A2 ZBTB39 FOSL2 FOXN2 FOSB PKNOX1 PPARD TBX3 ID1 MYOG NFE2L1 SP1 TCF7L2 ZNF7 RCOR3 NR1D2 ZSCAN20 PPARA RUNX2 GATA3 ATF3 NR5A1 EBF1 TBX6 SP3 BHLHE40 TFAP4 PITX1 NKX2-5 E2F7 CEBPG SOX15 ZEB1 ZNF436 ZNF784 FOXM1 BARX2 ZSCAN12 ARNT NR1D1 ZNF189 E2F1 HEYL MAFG ZFP36L1 ZFAT ZBTB2 EPAS1 HNF1A ZNF639 TBX2 RBAK ELK4 SIX2 PPARG ZNF24 E2F5 MXD3 HOXB9 ZBTB11 ADNP CREB3 FOS LBX1 FOXJ3 MIER1 IRF1 HMBOX1 TSHZ3 ZBTB48 RFX5 CTCF ATF2 ELK1 ZBTB25 ZNF687 ZNF576 ZNF566 HIF1A NR1I3 SOX4 MYCN ID2 STAT5B SMAD1 STAT2 ELK3 ZFP64 MEF2A ZNF691 SATB1 IKZF3 NFE2 SP7 HES7 FOXO4 RORB E2F3 SP2 CREM HLF DR1 TSC22D3 SMAD5 PAX3 ZBTB32 STAT1 SREBF1 E2F2 ZNF575 ZNF526 TCF12 CREB1 PRDM1 SKIL GATA1 ZNF462 TFDP1 ELF5 ZBTB46 IRF7 HBP1 ZNF692 TRPS1 NPAS2 JUNB ZNF438 HLX TEAD1 NFYA ZNF18 ZBTB33 ZIC1 NFATC2 HEY2 FOXP3 ESR2 ATF5 BACH2 MXD1 TSHZ2 SPI1 TEAD2 PBX4 ZHX1 ZNF613 ZBTB24 REST SRF ZNF175 ZNF467 GLIS2 KLF1 KLF3 ETS1 PROX1 ESRRG SOX2 FOXN4 ZNF212 ZNF513 HOXA5 HOXC5 EGR1 KLF4 ZNF410 JUN FOXD3 ZEB2 YBX1 FOXB1 BATF2 TBX21 RELA TBX15 ZNF3 ZNF496 NFIC IRF4 NKX3-2 TCF4 HSF1 ZBTB8A CREBZF EZH1 HSF4 IKZF1 PAX6 SMAD2 SOX17 RXRG ZNF621 MYC FOXS1 WIZ ZNF76 MEF2C ZBTB7B GLI1 HOXC8 THAP1 E2F6 GRHL3 SMAD9 MSX1 LHX6 KCMF1 DLX3 MEOX1 SNAI1 AEBP2 YY1 TBX5 DMRT3 GABPA PRDM5 RUNX1 NR4A2 TFE3 ZNF142 LEF1 HOXC4 BATF ETV6 IRF5 TAL1 OTX2 DPF2 ZNF205 KLF15 NFYC ZZZ3 HOXD10 E2F4 NEUROG3 SREBF2 NR2F2 NR1H4 HOXD3 SOHLH1 ZBTB7A DRAP1 GMEB2 NR2C1 THRA RELB
